Paper: PMC11078984
Source: Rummagene, which extracts columns of genes from supplementary tables. Genes are given as human symbols even where the study used another organism, and not in the table's order.

Column: 41467_2024_47835_MOESM1_ESM.pdf-4-CFB
Genes (8): APCS C3 CFH CPN1 FGA FGB FGG LBP

Column: 41467_2024_47835_MOESM2_ESM.pdf-48-GFAP
Genes (7): BCL6 CHGA DSC3 KRT5 MME NCAM1 NES

Column: 41467_2024_47835_MOESM2_ESM.pdf-52-Unnamed_0
Genes (9): F2 FETUB HBB HBD HGFAC ITIH1 ITIH2 RBP4 TF

Column: 41467_2024_47835_MOESM5_ESM.xlsx-1d-Genes
Genes (2367): A1BG A2M A2ML1 AAK1 AARS2 AASDHPPT AASS ABAT ABCA6 ABCB7 ABCB8 ABCC2 ABCC4 ABCC5 ABCD3 ABCE1 ABCF3 ABHD12 ABI3BP ABLIM1 ACAA1 ACAA2 ACAN ACAT1 ACE ACIN1 ACLY ACO2 ACOT11 ACOT9 ACOX1 ACOX3 ACP1 ACSF2 ACSL3 ACSL5 ACSS1 ACTA1 ACTBL2 ACTL6A ACTN1 ACTN2 ACTN4 ACTR10 ACTR1A ACTR1B ACTR2 ACTR3 ACY1 ADA ADA2 ADAMTS13 ADAMTSL4 ADARB1 ADCY5 ADD2 ADD3 ADGRB3 ADGRL1 ADGRL2 ADH4 ADH5 ADI1 ADIPOQ ADISSP ADK ADNP ADSL AFAP1L2 AFG3L2 AFM AGA AGK AGL AGO3 AGPAT1 AGR2 AGR3 AGRN AGT AHCY AHCYL2 AHNAK AHR AHSA1 AHSG AIFM1 AK1 AK2 AK3 AK4 AKAP12 AKAP13 AKAP9 AKR1A1 AKR1B10 AKR1C2 AKR1C4 ALAD ALB ALCAM ALDH18A1 ALDH1A1 ALDH1L1 ALDH1L2 ALDH2 ALDH4A1 ALDH6A1 ALDH7A1 ALDH9A1 ALDOA ALDOB ALDOC ALG6 ALOX5 ALYREF AMACR AMBP AMPD3 AMY2A AMY2B ANAPC5 ANG ANGPTL3 ANK1 ANK2 ANKIB1 ANKRD28 ANKRD29 ANKS1A ANO8 ANP32E ANPEP ANTXR1 ANTXR2 ANXA1 ANXA10 ANXA11 ANXA2 ANXA4 ANXA5 ANXA6 AOC3 AP1B1 AP2A1 AP2B1 AP3B1 AP3D1 APCS APEX1 API5 APMAP APOA1 APOA2 APOA4 APOA5 APOB APOBR APOC1 APOC2 APOC3 APOC4 APOD APOE APOF APOH APOL1 APOL2 APOM APOO APOOL APP APPL2 APRT AQR ARB2A ARCN1 ARF4 ARFGEF3 ARG1 ARHGAP17 ARHGAP31 ARHGAP35 ARHGAP4 ARHGAP45 ARHGDIB ARHGEF10 ARHGEF10L ARHGEF15 ARHGEF40 ARHGEF6 ARID1A ARIH1 ARL1 ARL2 ARL6 ARL6IP5 ARMC1 ARMCX1 ARMCX3 ARPC1B ARPC3 ARSD ARSL ARVCF ASAH1 ASCC2 ASGR2 ASL ASNS ASPH ASPN ASS1 ATAD2B ATAT1 ATG2A ATG5 ATG9A ATIC ATL3 ATP13A4 ATP1A1 ATP1A2 ATP5F1A ATP5F1B ATP5F1D ATP5MF ATP5PB ATP5PO ATP6AP1 ATP6V1A ATP6V1C1 ATP8A1 ATP8B1 ATPAF1 ATRN ATXN10 AZGP1 AZU1 B2M B4GALT5 B4GAT1 BAG2 BAG3 BAG5 BAG6 BAIAP2 BASP1 BBLN BBS1 BCAM BCAR1 BCAS1 BCAT1 BCHE BCL2L15 BCS1L BDH2 BEND3 BET1 BICDL2 BID BIRC6 BLM BLMH BLOC1S1 BLVRA BLVRB BMPR1A BMS1 BNIP3 BOD1 BOD1L1 BPGM BPHL BRD4 BRMS1 BSG BSN BST1 BTAF1 BTD BTF3L4 BUB1B BUD31 BZW2 C1QA C1QB C1QC C1R C1RL C1S C2 C3 C3orf38 C4A C4B C4BPA C4BPB C5 C6 C7 C8A C8B C8G C8orf82 C9 CA1 CA2 CACNA2D1 CACYBP CALHM5 CALML5 CALR CALU CAMK1 CAMKK2 CAMP CAND1 CANX CAP1 CAPG CAPN1 CAPNS1 CAPRIN1 CAPS CAPZB CARD9 CARM1 CARS1 CARS2 CASK CASP14 CASP7 CASP8 CAT CAVIN1 CAVIN2 CBR1 CCDC126 CCDC22 CCDC47 CCDC50 CCDC88A CCDC88B CCNDBP1 CCNK CCT2 CCT6A CCT8 CD109 CD14 CD163 CD200 CD248 CD2AP CD34 CD44 CD5L CD9 CD93 CDC37 CDC42 CDC42BPA CDC42BPB CDC42EP4 CDC42EP5 CDC5L CDC73 CDCA7 CDCP1 CDH1 CDH13 CDH2 CDH5 CDH6 CDHR2 CDK1 CDK4 CDKN1B CDSN CEACAM8 CEBPZ CEL CELA2A CELA2B CELA3A CELSR2 CEMIP2 CEP170 CEP250 CES1 CETP CFB CFD CFH CFHR3 CFHR5 CFI CFL1 CFP CGREF1 CHAMP1 CHD4 CHDH CHGA CHI3L1 CHID1 CHL1 CHMP4A CHMP4B CHMP4C CHST14 CHTOP CKAP4 CKAP5 CKB CKM CKMT1A CKS2 CLASP2 CLCA1 CLEC3B CLGN CLIC1 CLIC6 CLIP1 CLPB CLPP CLTC CLU CLUH CMBL CMTR1 CNDP1 CNDP2 CNIH4 CNN1 CNN2 CNN3 CNOT12 CNOT3 CNOT9 CNP CNPY3 CNPY4 CNTN1 CNTNAP5 COG2 COG3 COG4 COG5 COL12A1 COL14A1 COL18A1 COL1A1 COL1A2 COL3A1 COL4A2 COL5A2 COL5A3 COL6A1 COL6A3 COL6A6 COL7A1 COL8A1 COLEC10 COLEC11 COMMD3 COMMD8 COMP COMT COPA COPB1 COPB2 COPE COPG1 COPG2 COPS2 COPS3 COPS6 COPS7A COPS7B COPS8 COQ5 COQ6 CORO1A CORO2A CORO7 COTL1 COX18 CP CPA1 CPA3 CPA4 CPB1 CPB2 CPE CPN1 CPN2 CPNE2 CPS1 CPSF1 CPSF7 CPT2 CRABP2 CRAT CRISP3 CRK CRKL CRMP1 CRP CRTAC1 CRYM CRYZ CS CSDE1 CSE1L CSF1R CSN1S1 CSN2 CSN3 CSNK2A1 CSNK2A2 CSPG4 CSRP1 CSRP2 CST3 CSTA CSTF3 CTH CTIF CTNNB1 CTNND1 CTR9 CTSB CTSC CTSD CTSG CTSH CTSL CTTN CTTNBP2NL CTU1 CUL2 CUL4B CUTA CUTC CXADR CYB5R1 CYB5R3 CYCS CYFIP1 CYGB CYP1B1 CYP20A1 CYP51A1 DAG1 DAGLA DARS1 DARS2 DBH DBI DBN1 DCAF6 DCAKD DCD DCN DCTN1 DCTN2 DCTPP1 DCXR DDB1 DDHD2 DDOST DDR1 DDT DDX1 DDX17 DDX18 DDX23 DDX39B DDX42 DDX46 DDX6 DECR1 DEGS1 DES DFFA DHCR24 DHPS DHRS7 DHRS7B DHTKD1 DHX15 DHX16 DHX30 DHX57 DHX9 DIABLO DIAPH1 DIAPH2 DIDO1 DIP2B DIPK2A DIS3L2 DKC1 DLD DLG1 DLST DNAH5 DNAJB11 DNAJB6 DNAJC10 DNAJC11 DNAJC13 DNAJC2 DNM1L DNM2 DNMT1 DNPH1 DNTTIP2 DOCK1 DOCK7 DOLK DPH5 DPP3 DPP4 DPYD DPYSL2 DRG1 DRG2 DSC1 DSC3 DSG1 DSG2 DSP DST DSTN DSTYK DTX3L DTYMK DUOX2 DUSP3 DUT DYNC1H1 DYNC1I2 DYNC1LI1 DYNC1LI2 DYNLL2 DYSF E2F4 EARS2 EBI3 ECE1 ECH1 ECHDC1 ECI1 ECI2 ECM1 ECPAS ECSIT EEF1A2 EEF1B2 EEF1D EEF1G EEF2 EEFSEC EFEMP1 EFL1 EFR3A EFTUD2 EGFR EHD4 EHHADH EIF2A EIF2AK3 EIF2B3 EIF3A EIF3B EIF3D EIF3E EIF3F EIF3I EIF3J EIF4A1 EIF4A2 EIF4A3 EIF4G1 EIF4H EIF5 EIF5A EIF5B ELAC2 ELANE ELMO1 ELMOD2 ELN ELP3 EMC1 EMC2 EMC8 EMILIN1 EML2 EML5 ENAH ENDOG ENO1 ENPEP ENPP2 ENPP3 EPB41L1 EPHX1 EPPK1 EPRS1 EPS8 EPS8L2 EPX ERAP1 ERAP2 ERCC5 ERGIC1 ERGIC2 ERMP1 ERP27 ESD ESYT2 ETFA ETFB ETHE1 EVA1A EVL EVPL EXOC1 EXOC3 EXOC4 EXOC8 EXOSC10 EXOSC2 EXT2 EZR F10 F11 F12 F13A1 F13B F2 F5 F7 F9 FABP1 FABP3 FAF1 FAH FAHD1 FAM114A1 FAM135A FAM162A FAM185A FAM3B FAM91A1 FASN FAT2 FAU FBLN1 FBLN5 FBN1 FBP1 FBXO4 FCGBP FCGR3A FCGR3B FCHSD1 FCN1 FCN2 FCN3 FDFT1 FDPS FDX1 FDXR FERMT2 FERMT3 FETUB FGA FGB FGG FGL1 FH FHOD1 FIBP FKBP1A FKBP3 FKBP4 FKBP5 FLAD1 FLII FLNA FLNB FLNC FLOT1 FLOT2 FMOD FN1 FNDC3B FRY FTL FTSJ3 FUBP1 FUBP3 FUCA1 FUCA2 FXR1 FYB1 G6PD GAA GAK GALE GALNT3 GALNT7 GAN GANAB GAPDH GAPVD1 GAR1 GARS1 GAS6 GATM GBA1 GBE1 GBF1 GBP6 GC GCA GCC1 GCLC GCLM GCN1 GCNT3 GDA GDI1 GDI2 GEMIN4 GET3 GFAP GFM1 GFPT1 GGH GID8 GIMAP1 GIT1 GLB1 GLG1 GLO1 GLOD4 GLRX5 GLUD1 GLUD2 GLUL GLYAT GLYR1 GM2A GMEB1 GMEB2 GMFB GMFG GMPS GNAI2 GNAQ GNL1 GOLGA3 GOLGB1 GOLM1 GORASP2 GOSR2 GP1BA GPC1 GPD1 GPD2 GPI GPLD1 GPN3 GPNMB GPX1 GPX2 GPX3 GRHPR GRK2 GSN GSR GSS GSTA4 GSTM3 GSTO1 GSTP1 GTF2H4 GTF2I GTF3C4 GTPBP1 GTPBP4 GUSB H1-0 H1-5 H3-3A H4C1 H6PD HAAO HABP2 HADH HADHA HARS2 HBA1 HBB HBD HBG1 HBG2 HBS1L HCCS HCK HDAC1 HDAC4 HDGF HDGFL3 HDHD2 HDHD5 HDLBP HEBP1 HEBP2 HECTD1 HECTD3 HELZ2 HERC1 HERC4 HES7 HEXA HEXB HGFAC HIBADH HIP1 HIP1R HIRIP3 HK2 HK3 HLA-A HLA-B HLA-C HLA-DMA HLA-DQB1 HLA-F HLA-G HM13 HMCN1 HMGA2 HMGB1 HMGB3 HMGCS2 HMOX1 HMOX2 HNF4A HNRNPA0 HNRNPA1 HNRNPA2B1 HNRNPA3 HNRNPAB HNRNPC HNRNPDL HNRNPF HNRNPH1 HNRNPH2 HNRNPH3 HNRNPK HNRNPL HNRNPM HNRNPR HNRNPU HNRNPUL1 HNRNPUL2 HOMER3 HOOK3 HP HP1BP3 HPD HPR HPRT1 HPX HRAS HRG HRNR HSD17B10 HSD17B4 HSP90AA1 HSP90AB1 HSP90B1 HSPA12A HSPA13 HSPA4 HSPA5 HSPA8 HSPA9 HSPB1 HSPD1 HSPE1 HSPG2 HSPH1 HTRA1 HUWE1 HYI HYOU1 IARS1 IARS2 IBA57 ICAM1 ICAM2 ICOSLG IDE IDH1 IDH3G IFI16 IFI44 IFIT1 IGBP1 IGF1 IGF2BP1 IGFALS IGFBP2 IGFBP3 IGFBP5 IGFBP6 IGLL1 IGLL5 IGSF8 IKBKB IL16 IL1RAP IL1RN IL4I1 IL6ST ILF2 ILF3 IMMT IMP3 IMPDH2 INF2 INHBC INO80 INPP5F INPP5K INTS10 INTS2 INTS4 INTS9 IPO4 IPO5 IPO9 IQGAP1 IQGAP2 IQSEC1 IRAG2 IRGQ ISLR ISOC1 IST1 ITGA1 ITGA3 ITGAV ITGB1 ITGB2 ITGB4 ITIH1 ITIH2 ITIH3 ITIH4 ITIH5 ITM2B ITPKC ITPR1 ITPR3 ITPRID2 ITSN1 JCHAIN JMJD7 JUP KANK2 KAT7 KBTBD11 KGD4 KHSRP KIAA0513 KIAA1217 KIF2A KIF5B KIF5C KIN KLC1 KLC4 KLKB1 KNG1 KPNA2 KPNB1 KRT1 KRT10 KRT13 KRT14 KRT16 KRT17 KRT18 KRT19 KRT2 KRT20 KRT27 KRT4 KRT5 KRT6A KRT7 KRT73 KRT77 KRT78 KRT8 KRT85 KRT9 KTN1 L1CAM L2HGDH LACTB LAGE3 LAMA2 LAMA3 LAMA4 LAMA5 LAMB1 LAMB2 LAMB3 LAMC1 LAMP2 LAMTOR3 LAMTOR5 LAP3 LARP1 LARP7 LARS1 LASP1 LBP LBR LCAT LCN2 LCP1 LCP2 LDHA LDHB LEMD2 LENG9 LETM1 LGALS1 LGALS3 LGALS3BP LGALS4 LGALS9 LGALSL LGI3 LIG1 LIMD1 LIPE LIPF LLGL1 LMAN2 LMF2 LMNA LMNB1 LMNB2 LMO7 LMOD1 LNPK LOC102723407 LOC102724971 LONP1 LPA LPGAT1 LPL LPXN LRBA LRG1 LRP1 LRPAP1 LRPPRC LRRC1 LRRC40 LRRC47 LRRC59 LRRFIP1 LRRK1 LSM14B LSM6 LSR LSS LTA4H LTF LTV1 LUC7L LUC7L3 LUM LYN LYVE1 LYZ LZTFL1 MACF1 MADCAM1 MADD MAG MAIP1 MAN1A1 MAN2A1 MAN2B1 MAN2B2 MAN2C1 MANBA MAOB MAP1A MAP1B MAP2K7 MAP3K20 MAP3K5 MAP4 MAPK1 MAPK3 MAPK8IP3 MARK4 MARS2 MASP1 MASP2 MAT2A MAT2B MATR3 MBD3 MBL2 MCAM MCAT MCCC1 MCF2L MCM2 MCM3 MCM4 MCM5 MCM7 MDH1 MDH2 MDN1 ME2 MECP2 MED11 MED23 MED30 MEF2D MESD MEST METAP1 METAP2 METTL3 MFAP1 MFGE8 MFN1 MFN2 MGAT1 MGAT2 MGLL MGP MIA3 MIEF1 MIEN1 MIF MINPP1 MIPEP MISP MME MMP10 MMP14 MMP2 MMP8 MMP9 MMRN1 MMRN2 MMS19 MNAT1 MNDA MOGS MORC3 MOV10 MPEG1 MPHOSPH8 MPI MPO MPP3 MPZL2 MRC1 MRPL1 MRPL2 MRPL23 MRPL44 MRPL48 MRPL49 MRPL50 MRPL52 MRPS15 MRPS16 MRPS18B MRPS25 MRPS31 MRPS5 MRPS6 MRPS9 MSH2 MSH3 MSH6 MSL1 MSN MST1 MT-CO2 MT-ND1 MTA2 MTDH MTG1 MTHFD1 MTHFR MTM1 MTMR3 MTOR MTPN MTR MTREX MTSS1 MUC1 MUC2 MUC5AC MUC6 MVB12B MVD MVP MX1 MXRA5 MYCBP2 MYD88 MYG1 MYH10 MYH11 MYH14 MYH9 MYL4 MYL6 MYLK MYO15B MYO1C MYO1D MYO1F MYO5B MYOF NAA15 NAA35 NAA50 NADK2 NAE1 NAGA NAGK NAGLU NAMPT NANS NARS1 NARS2 NASP NAT10 NAXD NBAS NBEAL2 NBN NCAM1 NCCRP1 NCEH1 NCF2 NCKAP1 NCLN NCOA5 NDRG1 NDUFA10 NDUFA11 NDUFA2 NDUFA5 NDUFA8 NDUFAF3 NDUFB10 NDUFB4 NDUFS1 NECAP1 NEDD1 NFIA NFYC NHLRC3 NHSL3 NID1 NID2 NIF3L1 NIPBL NIPSNAP1 NIT2 NLN NLRX1 NME6 NMT1 NNMT NNT NOC3L NOL11 NONO NOP58 NPLOC4 NPM1 NPM3 NRP1 NRP2 NRXN2 NSDHL NSF NSFL1C NSUN2 NT5C3B NT5E NTAN1 NTMT1 NUB1 NUCB1 NUCB2 NUCLEOLIN NUDC NUDT12 NUFIP2 NUMA1 NUP133 NUP155 NUP160 NUP205 NUP214 NUP50 NUP85 NUP88 NUP93 NUP98 NXF1 OAF OAS3 OASL ODF2 OGA OGDH OGN OGT OIT3 OLA1 OLFM1 OLFML1 OLFML3 OMD OPA1 ORM1 ORM2 OSBP OSBPL10 OTUB1 OTUD4 OVCA2 OXCT1 P2RX3 P4HB PABPN1 PACSIN2 PADI4 PAF1 PAFAH1B2 PAICS PAK2 PALLD PALM2AKAP2 PANK4 PAPLN PAPOLA PAPSS1 PARD6B PARK7 PARN PARP1 PARP14 PARVB PASK PCBP1 PCCB PCDH1 PCDH12 PCIF1 PCMTD1 PCNA PCOLCE PCSK9 PCYOX1 PCYOX1L PCYT1A PDCD2 PDCD5 PDCD6 PDCD6IP PDE3A PDGFRB PDHB PDIA2 PDIA3 PDIA4 PDIA5 PDIA6 PDPR PDS5B PDXK PDZK1IP1 PEA15 PEBP1 PEBP4 PECAM1 PELP1 PEPD PEX19 PFAS PFDN5 PFKFB2 PFKL PFKM PFN1 PGAM1 PGC PGD PGK1 PGLYRP2 PGM1 PGM2 PGM3 PGM5 PGP PGPEP1 PGRMC1 PHC2 PHF6 PHGDH PHKA2 PI16 PI4KA PIBF1 PIEZO1 PIGO PIGR PIK3CB PIK3IP1 PIN1 PIP PIR PJA2 PKHD1L1 PKM PKN2 PKP1 PKP2 PLA2G7 PLBD1 PLBD2 PLCD1 PLCH1 PLD2 PLD3 PLEC PLEK PLEKHA2 PLEKHA4 PLEKHA7 PLEKHO2 PLG PLIN2 PLIN3 PLIN4 PLOD1 PLOD3 PLS1 PLTP PLXDC1 PLXDC2 PLXNA4 PLXNB2 PLXNB3 PLXNC1 PNKP PNLIP PNP PNPO PNPT1 POF1B POFUT2 POGLUT3 POGZ POLA1 POLD1 POLE POLR2A POLR2B POLR2C POMK PON1 PON2 PON3 POR POSTN POU2AF1 PPA1 PPBP PPFIBP1 PPIA PPIB PPIL4 PPL PPM1A PPM1F PPM1G PPM1H PPP1R12B PPP1R13L PPP1R1B PPP1R7 PPP1R9B PPP2CA PPP2R2A PPP2R5A PPP4C PPP4R1 PPP6R3 PRB3 PRCP PRDX2 PRDX4 PRDX5 PRDX6 PREB PRELP PREP PREX1 PRG4 PRH1 PRKACB PRKAG1 PRKCA PRKCD PRKD2 PRKDC PRKRA PRMT1 PRMT5 PROC PROCR PROS1 PROZ PRP4K PRPF4 PRPF8 PRPH PRPSAP2 PRR14L PRRC2C PRSS1 PRSS2 PRSS3 PRTN3 PRXL2B PSAP PSIP1 PSMA3 PSMA4 PSMA6 PSMA7 PSMB1 PSMB10 PSMB2 PSMB3 PSMB4 PSMB5 PSMB6 PSMB7 PSMB8 PSMB9 PSMC1 PSMC2 PSMC4 PSMC5 PSMD1 PSMD10 PSMD12 PSMD2 PSMD3 PSMD4 PSMD5 PSMD8 PSME1 PSME3 PSMG4 PTBP1 PTBP3 PTCD3 PTGDS PTGES2 PTGFRN PTGR2 PTGR3 PTK2 PTK2B PTK6 PTMA PTPN12 PTPN23 PTPN6 PTPRE PTPRF PTPRG PTPRJ PTPRM PTPRS PURB PUS7 PVR PXDN PXN PYCR2 PZP QRICH1 QSOX1 R3HDM2 RAB10 RAB11B RAB14 RAB1A RAB23 RAB25 RAB27B RAB2A RAB31 RAB32 RAB3GAP2 RAB44 RAB4A RAB5A RAB5C RAB6A RAB6B RAB7A RAB7B RAB8A RABL3 RABL6 RACK1 RAD23B RAD50 RAI1 RAN RANBP2 RAPGEF1 RARRES2 RARS1 RARS2 RASAL1 RASIP1 RAVER1 RBBP5 RBM10 RBM12 RBM12B RBM14 RBM19 RBM25 RBM39 RBM47 RBM5 RBP1 RBP4 RCN1 RCOR1 RCOR2 RDX RECK RECQL REG4 REL RETSAT RFC1 RFC5 RFX5 RGN RHOG RHOT1 RHOT2 RIMS1 RIMS3 RIPK1 RIPOR1 RMDN2 RMDN3 RMND5A RNASEH2A RNASEH2C RNF20 RNF213 RNH1 RNPEP RNPS1 ROCK2 RPA1 RPL11 RPL12 RPL13 RPL15 RPL17 RPL23 RPL27A RPL29 RPL30 RPL31 RPL34 RPL35A RPL37A RPL4 RPL5 RPL6 RPL7 RPL7A RPN1 RPN2 RPRD1B RPS11 RPS12 RPS14 RPS15 RPS15A RPS18 RPS19 RPS23 RPS25 RPS26 RPS28 RPS3 RPS3A RPS6KA1 RPS6KA4 RPS7 RPS8 RPSA RPTOR RPUSD2 RRBP1 RSU1 RTCB RTN4 RTN4IP1 RUFY2 RUVBL1 RUVBL2 RYR2 S100A11 S100A12 S100A4 S100A6 S100A7 S100A8 S100A9 S100P SAA1 SAA2 SAA4 SACK1H SACM1L SAE1 SAMD9L SAMHD1 SAP18 SAR1B SARM1 SARS2 SART1 SART3 SBF1 SBSN SCAF11 SCAMP3 SCARB2 SCFD1 SCFD2 SCG3 SCIN SCLY SCN7A SCP2 SCPEP1 SCRIB SCRN1 SCYL1 SDCBP SDF4 SDHB SDSL SEC13 SEC16A SEC22B SEC23IP SEC24B SEC24C SEC31A SEH1L SEL1L SELENBP1 SELENOI SELENOP SELL SEMA4B SEMG1 SEPHS2 SEPTIN11 SEPTIN2 SEPTIN7 SEPTIN9 SERPINA1 SERPINA10 SERPINA11 SERPINA3 SERPINA4 SERPINA5 SERPINA6 SERPINA7 SERPINB1 SERPINB10 SERPINB12 SERPINB13 SERPINB6 SERPINC1 SERPIND1 SERPINF1 SERPINF2 SERPING1 SETMAR SF3A1 SF3A3 SF3B1 SF3B2 SF3B4 SF3B6 SFPQ SFTPB SFXN1 SFXN3 SGMS1 SGTA SH3BGRL3 SH3KBP1 SHANK3 SHBG SHMT1 SHMT2 SHROOM3 SHTN1 SI SIGLEC1 SIN3A SIPA1 SIPA1L2 SKAP2 SKIC2 SKIC3 SLC12A4 SLC12A5 SLC12A6 SLC15A1 SLC16A3 SLC1A5 SLC25A10 SLC25A13 SLC25A22 SLC25A3 SLC25A4 SLC25A46 SLC26A6 SLC27A2 SLC27A4 SLC2A1 SLC2A4 SLC35B2 SLC38A10 SLC3A2 SLC44A1 SLC44A2 SLC4A1 SLC4A10 SLC4A2 SLITRK3 SLK SLMAP SMAD2 SMARCA4 SMARCC1 SMC3 SMC4 SMCHD1 SMYD3 SMYD5 SNAP25 SNCB SND1 SNF8 SNIP1 SNRNP200 SNRPD1 SNRPE SNX1 SNX12 SNX18 SNX30 SNX5 SNX8 SOD2 SOD3 SORBS1 SOS1 SP100 SPAG9 SPARC SPARCL1 SPCS2 SPEN SPG11 SPG7 SPINT1 SPP1 SPP2 SPR SPRYD4 SPTA1 SPTAN1 SPTB SPTBN1 SPTBN2 SPTBN4 SQOR SQSTM1 SRC SRGN SRI SRP54 SRP68 SRPK1 SRPK2 SRRM2 SRRT SRSF1 SRSF11 SSB SSH3 SSR1 SSR4 STAB1 STAG1 STAM2 STAMBP STARD10 STAT1 STAT2 STIP1 STK24 STK39 STOM STOML2 STT3A STX4 STX7 STXBP2 STXBP3 STXBP5 SUB1 SUCLG1 SUCLG2 SUGP2 SULT1B1 SUMF2 SUN2 SUPT16H SUPT5H SVIL SVIP SYK SYMPK SYNCRIP SYNE1 SYNE2 SYNPO2 SYT11 SYTL1 SYTL2 TAB1 TAF9B TAGLN TAGLN2 TALDO1 TANGO2 TAP1 TAP2 TBC1D17 TBC1D5 TBC1D8B TBCD TBK1 TBL2 TBXAS1 TCERG1 TCP1 TCP11L1 TDRD3 TELO2 TENT2 TES TF TFAM TFEB TFPI TFRC TGFBI TGFBR3 TGM1 TGM2 TGM3 TGOLN2 THBS1 THBS4 THOC5 THOC6 THOP1 THRAP3 THUMPD1 TIA1 TIGAR TIMM44 TIMM50 TIMP1 TIMP2 TINAGL1 TJP2 TKT TLN1 TLR1 TM9SF3 TMC4 TMED10 TMED2 TMED4 TMED9 TMEM126A TMEM135 TMEM184C TMEM198 TMEM214 TMEM230 TMEM256 TMEM263 TMEM97 TMF1 TMSB10 TMSB4X TMT1A TMX4 TNC TNFAIP2 TNIK TNS2 TNXB TOLLIP TOMM20 TOP2B TPD52L2 TPI1 TPK1 TPM3 TPM4 TPP1 TPP2 TPPP3 TPR TPRG1L TRA2A TRADD TRAP1 TRAPPC3 TRAPPC4 TRIM14 TRIM2 TRIM28 TRIM33 TRIO TRIOBP TRIP11 TRIP12 TRIP4 TRIP6 TRMT1 TRNT1 TRRAP TSC2 TSC22D2 TSG101 TSLIG3C TSPAN15 TSPAN33 TSR1 TST TSTD1 TTC7B TTF1 TTLL12 TTN TTR TUBA4A TUBB TUBB1 TUBB2A TUBB2B TUBB4A TUBB4B TUBB6 TUBGCP3 TUFM TWF1 TWF2 TXN TXNDC5 TXNL4A TXNRD1 TYMP U2SURP UAP1 UBA1 UBA2 UBA3 UBA5 UBA6 UBA7 UBAP2 UBAP2L UBE2I UBE2K UBE2L6 UBE2N UBE2Z UBE3C UBL3 UBL4A UBR4 UBR7 UBTF UBXN1 UCHL3 UCK1 UFL1 UFSP2 UGDH UGGT1 UGP2 UGT1A6 UGT1A7 UGT2A3 UMOD UNC13D UNC45A UPF1 UPF2 UPF3B UQCC1 UQCRC1 UQCRC2 UQCRFS1 UROS USE1 USO1 USP14 USP15 USP24 USP39 USP7 USP9X UTS2 UVRAG VAC14 VAMP4 VARS1 VASN VASP VAT1 VAV1 VCAM1 VCAN VCL VCP VCPIP1 VIL1 VIM VLDLR VMA21 VNN1 VPS11 VPS13C VPS26B VPS26C VPS35L VPS4A VPS51 VPS72 VPS8 VSIG1 VTI1B VTN VWA1 VWA8 VWF WAPL WDFY1 WDFY3 WDFY4 WDR1 WDR11 WDR12 WDR13 WDR24 WDR3 WDR43 WDR44 WDR48 WDR6 WDR7 WDR91 WIF1 WIPI2 WNK1 XPNPEP2 XPO1 XPO5 XRCC5 XRN1 XYLB YAP1 YARS1 YBX1 YBX3 YIPF6 YLPM1 YPEL5 YTHDF2 YWHAE YWHAQ YWHAZ ZC3H11A ZC3HAV1 ZCCHC8 ZFYVE19 ZMPSTE24 ZNF148 ZNF512B ZNF622 ZNFX1 ZYX

Column: 41467_2024_47835_MOESM6_ESM.xlsx-2a-Exp; 41467_2024_47835_MOESM6_ESM.xlsx-2b-Genes
Genes (180): A1BG A2M ADGRB3 ADIPOQ AFM AGT AHSG ALB AMBP ANXA6 APCS APMAP APOA1 APOA2 APOA4 APOB APOC1 APOC2 APOC3 APOC4 APOD APOE APOF APOH APOL1 APOM ATRN AZGP1 B2M BCHE BTD C1QA C1QB C1QC C1R C1RL C1S C2 C3 C4A C4B C4BPA C4BPB C5 C6 C7 C8A C8B C8G C9 CA1 CCDC126 CD14 CD44 CD5L CDH5 CEP250 CFB CFD CFH CFHR3 CFI CLEC3B CLU CNDP1 COMP CP CPB2 CPN1 CPN2 CRTAC1 CST3 ECM1 F10 F11 F12 F13A1 F13B F2 F5 F9 FBLN1 FCGR3A FCN3 FETUB FGA FGB FGG FN1 GALE GC GGH GP1BA GPLD1 GPX3 GSN HABP2 HBA1 HBB HBD HES7 HGFAC HP HPR HPX HRG HSPG2 ICAM2 IGFALS IGLL1 IGLL5 ITIH1 ITIH2 ITIH3 ITIH4 JCHAIN KLKB1 KNG1 KRT1 KRT10 KRT9 LBP LCAT LCP1 LGALS3BP LPA LRG1 LUM LYZ MAP2K7 MASP1 MASP2 MBL2 MINPP1 NNMT NUP98 ORM1 ORM2 PCYOX1 PGLYRP2 PI16 PLG PLTP PON1 PRDX2 PRG4 PRKDC PROC PROS1 QSOX1 RBP4 SAA1 SAA4 SELENOP SELL SERPINA1 SERPINA10 SERPINA3 SERPINA4 SERPINA5 SERPINA6 SERPINA7 SERPINC1 SERPIND1 SERPINF1 SERPINF2 SERPING1 SHBG SHROOM3 SPG11 STXBP5 TF TFRC TGFBI TIMM44 TMEM256 TTR VASN VTN VWF

Column: 41467_2024_47835_MOESM8_ESM.xlsx-4b-Symbol
Genes (172): A1BG A2M ADARB1 ADGRB3 ADIPOQ AFM AGT AHSG ALB AMBP ANXA6 APCS APMAP APOA1 APOA2 APOA4 APOB APOC1 APOC2 APOC3 APOC4 APOD APOE APOF APOH APOL1 APOM ATRN AZGP1 B2M BCHE BTD C1QA C1QB C1QC C1R C1RL C1S C2 C3 C4A C4B C4BPA C5 C6 C7 C8A C8B C8G C9 CA1 CD14 CD44 CD5L CDH5 CEP250 CFB CFD CFH CFHR3 CFI CLEC3B CLU CNDP1 COMP CP CPB2 CPN1 CPN2 CRTAC1 CST3 ECM1 F10 F11 F12 F13A1 F13B F2 F5 F9 FBLN1 FCGR3A FCN3 FETUB FGA FGB FGG FN1 GC GGH GPLD1 GPX3 GSN HBA1 HBB HBD HES7 HGFAC HP HPR HPX HRG HSPG2 IGFALS IGLL1 IGLL5 ITIH1 ITIH2 ITIH3 ITIH4 JCHAIN KLKB1 KNG1 KRT1 KRT10 KRT9 LBP LCAT LCP1 LGALS3BP LPA LRG1 LUM LYZ MASP1 MASP2 MBL2 NUP98 ORM1 ORM2 PCYOX1 PGLYRP2 PI16 PLG PLTP PON1 PRDX2 PRG4 PROC PROS1 QSOX1 RBP4 RCN1 SAA1 SAA4 SELENOP SELL SERPINA1 SERPINA10 SERPINA3 SERPINA4 SERPINA5 SERPINA6 SERPINA7 SERPINC1 SERPIND1 SERPINF1 SERPINF2 SERPING1 SHBG SHROOM3 SPG11 STXBP5 TF TFRC TGFBI TIMM44 TMEM256 TTR VASN VTN VWF

Column: 41467_2024_47835_MOESM10_ESM.xlsx-FigS2A-Genes; 41467_2024_47835_MOESM10_ESM.xlsx-FigS2C-Genes
Genes (182): A1BG A2M ADARB1 ADGRB3 ADIPOQ AFM AGT AHSG ALB AMBP ANXA6 APCS APMAP APOA1 APOA2 APOA4 APOB APOC1 APOC2 APOC3 APOC4 APOD APOE APOF APOH APOL1 APOM ATRN AZGP1 B2M BCHE BTD C1QA C1QB C1QC C1R C1RL C1S C2 C3 C4A C4B C4BPA C4BPB C5 C6 C7 C8A C8B C8G C9 CA1 CCDC126 CD14 CD44 CD5L CDH5 CEP250 CFB CFD CFH CFHR3 CFI CLEC3B CLU CNDP1 COMP CP CPB2 CPN1 CPN2 CRTAC1 CST3 ECM1 F10 F11 F12 F13A1 F13B F2 F5 F9 FBLN1 FCGR3A FCN3 FETUB FGA FGB FGG FN1 GALE GC GGH GP1BA GPLD1 GPX3 GSN HABP2 HBA1 HBB HBD HES7 HGFAC HP HPR HPX HRG HSPG2 ICAM2 IGFALS IGLL1 IGLL5 ITIH1 ITIH2 ITIH3 ITIH4 JCHAIN KLKB1 KNG1 KRT1 KRT10 KRT9 LBP LCAT LCP1 LGALS3BP LPA LRG1 LUM LYZ MAP2K7 MASP1 MASP2 MBL2 MINPP1 NNMT NUP98 ORM1 ORM2 PCYOX1 PGLYRP2 PI16 PLG PLTP PON1 PRDX2 PRG4 PRKDC PROC PROS1 QSOX1 RBP4 RCN1 SAA1 SAA4 SELENOP SELL SERPINA1 SERPINA10 SERPINA3 SERPINA4 SERPINA5 SERPINA6 SERPINA7 SERPINC1 SERPIND1 SERPINF1 SERPINF2 SERPING1 SHBG SHROOM3 SPG11 STXBP5 TF TFRC TGFBI TIMM44 TMEM256 TTR VASN VTN VWF

Column: 41467_2024_47835_MOESM10_ESM.xlsx-FigS2C-Genes_1
Genes (128): A2M ADARB1 ADIPOQ AGT AHSG ALB AMBP ANXA6 APCS APOA1 APOA2 APOA4 APOB APOC1 APOC2 APOC3 APOD APOE APOH APOL1 ATRN AZGP1 B2M C1QA C1QC C1R C1RL C1S C2 C3 C4A C4B C4BPA C4BPB C5 C6 C7 C8A C8B C8G C9 CD14 CD44 CD5L CDH5 CFB CFD CFH CFHR3 CFI CLU COMP CPB2 CST3 ECM1 F10 F11 F12 F13A1 F13B F2 F5 F9 FBLN1 FCGR3A FCN3 FGA FGB FGG FN1 GP1BA GPLD1 GPX3 GSN HABP2 HBB HGFAC HP HPX HRG HSPG2 ICAM2 IGLL1 IGLL5 ITIH4 JCHAIN KLKB1 KNG1 KRT1 LBP LCAT LCP1 LGALS3BP LPA LRG1 LUM LYZ MAP2K7 MASP1 MASP2 MBL2 ORM1 ORM2 PGLYRP2 PLG PLTP PRDX2 PRG4 PRKDC PROC PROS1 RBP4 SAA1 SAA4 SELENOP SELL SERPINA1 SERPINA10 SERPINA3 SERPINC1 SERPIND1 SERPINF2 SERPING1 TF TFRC VASN VTN VWF

Column: 41467_2024_47835_MOESM10_ESM.xlsx-Fig2A-Genes
Genes (68): ADGRB3 ALB ANXA6 APCS APOA2 APOE APOM B2M BCHE BTD C1R C1S C2 C3 C4BPA C4BPB C5 C6 C8A C9 CA1 CD44 CEP250 CFB CFH CFHR3 CLEC3B CNDP1 CP CPB2 CPN1 CRTAC1 CST3 F10 F11 F2 FCGR3A FETUB FGA FGB FGG GP1BA HBA1 HBB HBD HP IGFALS IGLL1 ITIH3 JCHAIN KRT10 LBP LGALS3BP LRG1 PCYOX1 PGLYRP2 PON1 PRDX2 PROS1 RBP4 SAA1 SAA4 SELL SERPINA1 SERPINA4 SERPINA5 TTR VWF

Column: 41467_2024_47835_MOESM10_ESM.xlsx-Fig2C-Genes
Genes (6): CD14 CEP250 FGA FGB HGFAC HRG

Column: 41467_2024_47835_MOESM10_ESM.xlsx-FigS3A-Exp
Genes (27): ALB APCS APOM C2 C3 C4BPA C4BPB C5 C6 C8A C9 CFB CFH CFHR3 CP CPN1 F10 F11 FGA FGB FGG HP ITIH3 LBP LRG1 SAA4 SERPINA1
